Paper: PMC10781680
Gene lists read by software from the paper's tables and supplementary files (Rummagene). Names were converted to human gene symbols, whatever the organism studied; row order is not kept.

Column: 41419_2024_6427_MOESM6_ESM.xlsx-Sheet1-Table_S3_The_sequence_of_primers_used_for_RT-qPCR
Caption: controls to normalize target mRNAs. The primer sequences for RT-qPCR were listed in Table **S3**  Supplementary Table S3
Genes (27): TRIM22, RNF213, TRIM23, HECTD4, BTRC, TRIM21, HERC6, RNF144B, LONRF3, TRIM5, TRIM45, TRIM63, PML, TRIM2, TRIM38, RNF157, RNF146, MDM2, SPOP, PHLPP2, TRIM4, RNF41, MIB2, UBD, RNF19A, TRIML2, RNF170
